Paper: PMC5355998
Gene lists read by software from the paper's tables and supplementary files (Rummagene). Names were converted to human gene symbols, whatever the organism studied; row order is not kept.

Column: srep44564.nxml--Name
Caption: consistently modulated in metastatic tumors. Among these 64 DE genes, 29 were upregulated and **3**  List of significantly downregulated genes in metastatic uveal melanomaPLSCR4RAB11FIP1MEGF10ID2VWA5ATRAK1MPPED2ANGDLC1NDNPLCD1EFCAB1ACAA1LPIN1LTA4HBMI1NFIAPRICKLE2H2AFY2SETMARPLOD2EIF4A2FAM24BZSCAN18MKRN2F11RHOOK1EIF4E3LPAR6MID1ZBTB20ABHD6MBNL1SHEZNF415
Genes (35): NFIA, ZNF415, MEGF10, NDN, MBNL1, MACROH2A2, LPAR6, RAB11FIP1, MPPED2, BMI1, MKRN2, HOOK1, ZSCAN18, CLXN, F11R, ABHD6, PRICKLE2, EIF4E3, ACAA1, SHE, ID2, TRAK1, ANG, LPIN1, PLSCR4, VWA5A, SETMAR, FAM24B, PLCD1, PLOD2, EIF4A2, ZBTB20, LTA4H, DLC1, MID1
